Paper: PMC9090765
Gene lists read by software from the paper's tables and supplementary files (Rummagene). Names were converted to human gene symbols, whatever the organism studied; row order is not kept.

Column: 41523_2022_Article_427.nxml--Gene
Caption: transcriptomic changes in 51 genes previously associated with PARPi resistance in pre-clinical models (Table **2**)  Mechanisms of resistanceABCB1BRCA1Promotes homologous recombination.Binds BRCA1.TP53BP1RIF1SHLD1 (C20orf196)SHLD2 (FAM35A)SHLD3REV7/MAD2L2TRIP13STN1CTC1TEN1RAD51PALB2SHFM1CDK12HELBDYNLL1ATMINMRE11PTENPIK3CAPIK3CBAKT1POLQPARP1Inhibits PARP parylation.PTIP (PAXIP1)MLL3MLL4EZH2SMARCAL1ZRANB3HLTFSLFN11CHD4RADXTLK1TLK2PRIMPOLARKRASHRASNRASBRAFARID1AGPBP1TDGRNF168
Genes (42): ABCB1, AKT1, AR, ARID1A, ATMIN, BRAF, BRCA1, CDK12, CHD4, CTC1, DYNLL1, EZH2, GPBP1, HELB, HLTF, HRAS, KMT2C, KRAS, MRE11, NRAS, PALB2, PARP1, PIK3CA, PIK3CB, POLQ, PRIMPOL, PTEN, RAD51, RADX, RIF1, RNF168, SHLD3, SLFN11, SMARCAL1, STN1, TDG, TEN1, TLK1, TLK2, TP53BP1, TRIP13, ZRANB3
